Source: Rummagene, which extracts columns of genes from supplementary tables. Genes are given as human symbols even where the study used another organism, and not in the table's order.

Genes (7): CD4, C3, C7, SLC25A5, C6, C5, C4A
Column: jcm-09-03541.nxml--Neurol_Level_of_SCI
Caption: neurological status of the participants and the assistance required for walking are provided in **Table 1**  Neurological status of the participants according to the International Standards for Neurological Classification of Spinal Cord InjuryC5C3T10C6C7T4C4T3

Paper: PMC7694146
